Paper: PMC10557071
Gene lists read by software from the paper's tables and supplementary files (Rummagene). Names were converted to human gene symbols, whatever the organism studied; row order is not kept.

Column: fgene-14-1264899.nxml--Diagnosis
Caption: of demographic and clinical traits of cases with a genetic diagnosis are displayed in **Table 3**  Summary of demographic and clinical traits of diagnosed cases in Group 1 regarding causative geneCausative Gene/ DiagnosisGJB2OTOFMITFCDH23PAXMYO7AMYO15ASLC26A4TMPRSS3LOXHD1TMC1FGF3COX1.nullCHD7
Genes (7): FGF3, GJB2, LOXHD1, MYO15A, OTOF, TMC1, TMPRSS3
